Gene lists read by software from the paper's tables and supplementary files (Rummagene). Names were converted to human gene symbols, whatever the organism studied; row order is not kept.

Genes (51): AADAT, ABAT, ACCS, ACCSL, AGXT, AGXT2, ALAS1, ALAS2, AZIN1, BCAT2, CBS, CSAD, CTH, DDC, GAD1, GAD2, GADL1, GCAT, GLDC, GOT1, GOT1L1, GPT, GPT2, HDC, KYAT3, KYNU, MOCOS, NFS1, OAT, ODC1, PDXDC1, PHYKPL, PLPBP, PSAT1, PYGB, PYGL, PYGM, SCLY, SDS, SDSL, SEPSECS, SGPL1, SHMT1, SHMT2, SPTLC1, SPTLC2, SPTLC3, SRR, TAT, THNSL1, THNSL2
Column: CGE-99-99-s002.docx-0-Unnamed_0
Caption: over 140 enzymes, representing every major class of enzymes except ligases 3 (Supplementary Table **S1**)  Table S1 The list of genes coding for PLP‐dependent enzymes  Click here for additional data file

Paper: PMC7820968
